Paper: PMC13127049
Source: Rummagene, which extracts columns of genes from supplementary tables. Genes are given as human symbols even where the study used another organism, and not in the table's order.

Column: 13073_2026_1626_MOESM2_ESM.xlsx-Table_S6-Table_S6_Differentially_expressed_proteins_in_the_three_proteomic_subtypes
Genes (1434): ATP6V0C XPO5 CSF1R TTI2 IL4I1 PLTP FBXO4 FKBP7 HYPK SLC40A1 SRP19 HTATIP2 GNG12 MTDH FBLL1 UAP1 ATP1B1 CDH13 FOLR2 FMOD RPL38 HEG1 MELTF TBCA ENPEP COL6A2 ANP32E GFER COMMD9 ADAMTS4 PSMG1 VCPIP1 TSPAN14 CD14 DPP4 GPX7 TRA2B TBC1D8B HBA1 STIM2 FGD5 DDX3Y DEFA3 DVL3 ECM2 PLCB2 FAM114A1 NIBAN1 PQBP1 CD34 GIMAP8 ITIH3 CMA1 WARS1 OLFML1 PLEKHF1 FILIP1L TSC22D4 KLHL40 SLC20A2 ASNS SRSF6 PDE5A YPEL5 PTDSS2 SNX7 CSTB PFN2 CIC NUSAP1 IDH1 NOMO1 RNASE3 PPIB PDLIM1 GLE1 MYH1 MYOZ1 MAPK13 ARVCF MYH2 TIMM13 CSRP1 ANG COMP HLA-B FSTL1 SMPX ITIH2 IGF2BP3 MYH7 TUSC3 ENPP1 PRIM1 PAX6 C1QTNF5 TAGLN2 LUM MXRA5 SAA4 COL6A1 ABLIM2 SERF2 CFL2 BST1 HMOX1 ALPL LSP1 COL5A1 MYLK2 PREX1 SERPINA5 SLC35C1 PHKA1 EEIG2 GLO1 AZGP1 ANXA1 DCLK1 CYP1B1 MARCKSL1 TGFBI AKR1C2 ANXA5 C4BPA UTP4 TMEM65 VTN BABAM1 HPX VCAN FYB1 PAWR ABCA8 MAOA HAT1 EPHB3 TTC39C AOX1 PIGO HM13 PSAT1 MYBPC2 RB1 CCDC80 ALG11 NT5E CDK13 ITGA1 OAS1 GFPT2 ALOX5AP GXYLT2 COXFA4L2 PSME1 CENPV TMEM263 MEOX2 CMYA5 SERPINF1 SLC25A17 CTTN ISYNA1 CDV3 CHD1L ANP32B NHERF1 PRDX3 C11orf58 FABP3 ATG2A MX1 SLC2A4 SERPINA1 GSDME SERPINB5 ITPA C5 PI16 CDH11 MOCOS MAP4 CNDP1 HCLS1 HLA-DPB1 GPX8 AK1 NR2F2 NASP EPHA2 DDX50 POSTN ENPP4 PLBD2 NEXN CTSZ PODXL ZRANB2 PIP5K1C C6 MAGED1 RPL11 COL14A1 SYNPO2 GGT5 TNNT3 VSNL1 RASA4 SERPINB8 CLSTN1 CNBP TMED3 PVALB HMCN1 TGFB3 ABCA6 CKS1B RHOG ZNF800 CCDC86 LAMA4 ENSA IGFBP3 SDC1 EFHD1 H1-1 AGPAT3 APOL1 CAVIN1 CTSG VANGL1 DENR PIH1D1 SNTA1 EFEMP2 CCDC9 FXR2 FADS2 TELO2 HAAO PDZD11 CPXM1 HNRNPA0 RUNX1 CENPE SH3BP4 PCNA H1-2 CCN1 NAIP AFM MMP9 EMILIN1 CIZ1 TUBB8 AIF1L MAP1B SLC43A3 HAPLN3 SLC4A1 LDB3 EIF4H MLLT1 GBP2 S100A4 HEBP2 TNRC6B EFEMP1 DPT NEO1 THOC3 CYBA CDC73 GSTT1 SCRIB OLFML3 SLC2A1 VSIG4 CYP2S1 NAMPT ANPEP PSMB10 HS2ST1 APOL3 STEAP4 CLTA OPHN1 GAS1 ANK1 AKAP12 MNDA ACTN1 CPA3 THBS4 PRDX5 LPCAT2 FOXK2 FKBP14 APOD APOB APOL2 TYMP USP48 MAVS MRPL3 HLA-DPA1 CLEC3B SLC25A4 CLNS1A ECM1 PBK SDC2 MGST3 ARPC5 FBN2 HBD COTL1 HLA-DQA1 RAC2 LYVE1 CYBRD1 PRKACB ITGB4 RDH13 ARHGAP31 LAP3 HTRA1 RYBP FAM241A ARPP19 NDUFAB1 IFIT3 AGPAT1 P4HA2 H1-5 P4HA3 DES FBLN5 HNMT GYPA SZRD1 APOBEC3G TCP11L1 LAMTOR1 APOA4 ZFYVE19 TXN2 KIAA1143 TPSAB1 MYL9 KCTD12 SELENBP1 CSPG4 COBLL1 MYH10 ARHGAP24 LCN2 HPR NHEJ1 FGA SLC25A20 MYL1 GSTO1 TPM2 ANXA3 CAV1 SLC2A5 GSTT2B GUCY1A1 FABP5 PCDH1 HDDC2 JCAD CENPC KYNU HEPH CASP3 CCNL1 PPP1R3D FUCA1 NCEH1 AZU1 NOLC1 PLXDC2 PHGDH PPIF CRP CRLF3 PRG2 STON1 MAPT MPZ HSPA12A APOA1 CPN1 NOL3 INTS13 FIS1 DOLPP1 CTDP1 ACYP2 EPB42 RIF1 SASH3 CAMP SLC44A2 PKLR UPP1 ACSS3 SEC11C STARD7 TMX1 PADI4 FTL LGALS3 SULF1 SELENOM NFIX FRAS1 S100A10 FARP1 AP5B1 CMPK2 MB COL21A1 BASP1 FKBP9 PCLAF GDA CYBB TCOF1 SCIN NCAPH2 PSME3IP1 SLC25A5 SRI HLA-DRB1 TMEM165 PRXL2A CENPF PDCD5 MICALL1 RIGI COL11A1 DPP7 PAG1 JSRP1 TMED5 LSM14A VCAM1 MEST SERPINC1 UBXN7 PGM2L1 TF CPPED1 PEAK1 MFAP4 CD151 PALMD SERPINB2 SMG9 CTBP2 CKM CNN1 CRIP2 AMBP FKBP10 ALDH1A3 NEFM RBPMS DNMBP EIF5A2 CKB RBP4 BLOC1S3 SERPINA6 NME4 SRM LTBP1 COL3A1 TNXB MXRA7 C8A TGFB1I1 TPM3 NCAM1 CXCL12 RAB23 CD5L GBP4 CYP2U1 SULT1A1 HMGN1 IFI35 GJA1 PRCC KHDRBS3 UGDH YIPF1 CASP9 PIK3R2 SPC25 PRTN3 BDH1 PPIC PIKFYVE CNN3 CTDSPL2 DNAJC1 CD38 CCK C4orf54 PROZ DOK2 SORBS1 NHSL2 DDX51 PLOD2 ACE S100A12 SORBS2 MRPL41 FLOT2 HMGN5 HLA-F UPF3B ALCAM H1-10 PTX3 WLS PPP1R13L CADM1 RBM3 AIG1 CACNG1 CYGB SYPL2 PPIE C1GALT1 ANLN NFIB LRRC2 SNCG PDLIM3 GPX1 STAM SP3 LPXN TMEM115 SH2D4A ISG20L2 RHOJ CD63 ATP2A3 FMNL3 ABI3BP TAP1 FLT1 OLFML2B B4GALT5 PUM2 CCNB1 S100A6 HLA-DRB3 MYBPH PSME2 SLC12A7 CLIC6 DAP MFGE8 LRRC15 GTF3C3 HLA-DRA LRRC17 RWDD1 ADAM12 APAF1 EBNA1BP2 ITGA2 LAMP2 TAF15 IMPA1 ALG3 MAP1LC3A TRPV2 KIAA1217 CD82 FCGBP CFD CPN2 MMRN2 TRMU STOM DPY30 SF3B5 EHBP1 COX7C SVEP1 AMOTL2 NQO1 SGCG DOCK5 TUBB3 NCBP2AS2 NSD2 RPS13 WAC GGH FGB SHOC2 ERO1A ANP32A OXCT1 MMP2 CMTR2 TNNI1 MGLL FERMT3 H1-0 COXFA4L3 RAP2B MKI67 P3H4 MAP1LC3B RPL37 SLC16A3 CBR3 UBE2E2 YTHDC2 S100A1 ITIH4 TNC FCER1G TRIR ARHGAP30 LBP SERPINA3 ATXN3 ALDH1A1 LRRC20 ITPRIP GPC4 QSOX1 ACBD5 SMC5 STX5 CEP76 PALLD TGOLN2 CFI MRC1 HLA-E APOBR GIPC2 NSRP1 ITIH5 HNRNPAB HSD3B7 ALDH1B1 GUCY1A2 GALNS CLIC5 PITPNC1 PTGFRN NHP2 ITGAM UAP1L1 GPX3 LRRC59 PEA15 KIFC1 SARNP SRPX NEDD8 PRKCQ PHF6 LOX FKBP11 S100B CD9 FCN1 DAB2IP HP FN1 FAP TPM1 TARS3 SAA1 WDR4 TMEM164 MRPL53 CKS2 IGFBP6 CLEC11A PPP1R14B TNN C1R FGL2 A1BG NFYC PYCARD PTDSS1 CDC42 ITLN1 HNRNPU ZFP36L1 CLN5 CP ORM2 HK2 YAP1 SERPINF2 SERPINA10 DHRSX HEATR9 ADD2 MYL11 PABPN1 NCF2 MTAP RCN3 EEF1A2 GPSM1 SPR MYL2 MRPL12 PRND SORT1 MSMO1 MFAP5 LGALS3BP EXOG AFAP1L1 SLC16A7 HABP4 VHL CD36 SNTB1 AGT OMD TDO2 RPL35 GSTM4 IFT25 TRIM72 ZFHX4 OGN FUNDC2 GPC6 FUS NCKAP1L ATRN TMT1B VASN LIPA CSRP2 CA1 SLC38A2 H1-4 SMG5 PRELP COL18A1 MARCKS IDI2 MYH6 TMEM205 HHATL SNCA APOBEC2 GCA NCAPG VDAC2 S100A8 FBN1 JPH1 BLOC1S4 S100A11 ENO2 MYL12A IL18 AIF1 F13A1 STK17B ADD1 CNN2 MYH7B JAM3 RENBP UTP23 SHCBP1 ACTN2 BRD8 HMGA2 TGFB2 HSPB1 DOK1 CFAP20 B4GALT7 CDC42EP4 CBX8 BGN FRMD6 STRBP PRMT6 OSBPL3 DIABLO CD99 PXDN CHLSN DHX32 PCOLCE JMJD6 PHF3 PRC1 CDK6 CEP97 MICAL2 MYDGF ATAD3B SUB1 FANCI IGFBP7 LMO7 COG5 THBS2 GAMT SCD5 PIP4K2C IDUA MBD1 NAPRT FGGY RPL36AL IFI44L CEP55 CHPF NUFIP2 OASL ELANE RBM15B ATXN2 PIR PTK7 LSM8 FCN3 GBP5 ARFGAP3 ELP5 CHAMP1 ATP6AP1 APOE VKORC1 HDGFL3 LRRC25 ARFGAP1 APCS SOD2 MCAM SERPIND1 CAPN5 TNFAIP2 HAPLN1 NES RRS1 RALA PARVG TMEM35A MYL3 DERA CA4 TRPS1 HINT3 POGZ TRIM47 CYB561D2 COQ6 CEP290 AKR1D1 AOC3 FBLN2 PHYKPL ITGB3 SERBP1 APOA2 PLCL1 TRIP13 SRCAP PHF8 RUNX2 ITGB2 GNAO1 HABP2 TRMT11 LBR ANTXR1 ADAM9 CALD1 HVCN1 APTX QPRT APBB2 KNG1 CD74 SMTNL1 IGFN1 FABP4 TSPO DDX47 COPZ1 UBE2C AHNAK2 ASPN GIMAP5 ITGAL UIMC1 CLU GPATCH8 COG8 HRC CASQ1 ARL6IP4 ADA ELP4 COPZ2 DECR2 COL15A1 JUNB FHL2 PTMA MAGI1 HDHD2 SMARCA1 NOTCH3 EPB41 LTF CBX5 SYAP1 AMFR DENND10 HMGN4 AAMDC CHMP1B COLEC12 SCAMP2 PIGR PM20D2 SH3PXD2B CD163 VAV1 CD33 MANBAL COL5A2 GIMAP7 PTGIS MYH4 CIRBP ANKRD2 PTMS TEFM GPNMB MFAP2 CRABP2 FOXRED1 KLKB1 COL12A1 TNNT1 TPM4 FBP2 HLA-DRB4 CRIP1 KLHL41 BCAM PLIN2 RPS25 MTERF4 MRC2 KHK COX6A2 CPQ ISG15 PSD3 COL7A1 PPAN MGST1 LILRB5 LTBP2 GTPBP10 LAMP1 ATP8A1 SLC27A3 WDHD1 LPAR1 MRPL28 CFB FETUB ALOX5 HSPE1 TMX2 SPARCL1 DNAJC17 RABL6 SELENOH SQSTM1 EPB41L1 KIF23 SERPINB9 PALM UBE2E1 TUT4 JPT2 MLKL ACTN3 NUCKS1 UBE2G2 MUSTN1 IGF2BP2 NUP153 SHANK3 MYH11 ISG20 FNBP4 THEMIS2 CALU CTHRC1 SCRN1 C2 SNX21 AEBP1 BCAT1 LRRC32 ARHGDIB GUCY1B1 SLC35F6 NCF4 IWS1 CPVL CFAP36 CFHR1 ANK3 PTCD1 F9 RBP7 ESF1 SPEG TSPYL5 BAG2 FHL1 SPTA1 PODN FAM107B ATP6V1G1 PRRC2B C9 MYH3 NPL SERPING1 IRF2BP2 CNPY4 ITGAX KDM5C LGALS1 SLC29A1 SRL UQCC4 F12 C1QTNF3 PEX14 MSR1 PLXDC1 TCAP SGCB SPTB LASP1 ERH CTNNAL1 ENAH EMILIN2 STEAP3 SPI1 XIRP2 SFXN4 NSMAF BPNT2 MCFD2 ISLR G6PD HSPD1 UCHL1 CYTH4 TBXAS1 PTN OCIAD2 PCYOX1L ZNF185 COL5A3 ARHGEF10L SLC39A7 PJA1 CRELD2 TIMM10 MIF4GD HMGN3 SERPINA7 MTR INTS2 SPARC IL16 GBP1 CA2 COL6A3 C3 PALM2AKAP2 CYB5R2 RGS10 LAGE3 FBP1 EDIL3 ARF5 SQOR PGRMC1 MYL6B BID S100A9 LOXL2 TTN ITIH1 ACOT11 CD248 F10 SPP1 CTSD DHX38 MLIP HPRT1 AHSA1 JPH2 UNC13B ITPRIPL2 PTPRS SELENOO TXNIP PCNP CRYBG1 CMBL MB21D2 CLGN GZMA ZNF512B ERG28 SRPX2 ARMCX3 GSTP1 SOAT1 PHACTR2 ABLIM1 ANGPTL4 AP1G2 FHIP1B CLIC2 SEMA3C MMP1 SH3KBP1 LXN PLK1 SERPINE1 ASS1 CKMT2 LRG1 APOH SIAE C2orf69 STING1 PSIP1 SPATS2 COL16A1 DHCR24 RNASET2 ANOS1 PLBD1 HIC1 TRAPPC2B LCP2 RHEB WIZ CD209 PRG4 ORM1 C8G MTERF3 SURF2 CASKIN2 HRG ZNF318 HBB OAS2 GC GZMK COX5A CAMK2A RSBN1 ERAP2 GLTP FCGR3A RANBP1 SLC25A6 CA5B EPB41L2 CDKN2A ELOA GALNT16 FTH1 PTPN7 SCARF2 CTSK MMRN1 PTGES NNMT MPO C1QC MECP2 MX2 TNNC1 EBP MYO1G DSG2 FCGRT PI4K2B POGLUT2 ACTA1 PPBP RIN1 EPM2AIP1 THBS3 SPON1 RND3 CORO1A RPRD2 PIGS IFI44 ADPRHL1 PRNP GPR107 MZB1 LMOD1 LZTFL1 CD59 MRM3 NFKBIE HACD2 FNBP1L CAPRIN1 LPP STMN1 LMNA RBM42 GLIPR2 RNF2 CHTOP SKAP2 TK1 RPL36A CEACAM8 HSPA12B TNNI2 ATOX1 SLC2A3 LIMCH1 GPD1 MYL4 PEDS1 PON1 MYO1D COL1A1 SH3BGR ALDH9A1 KPNA2 ADARB1 LIMD1 FAT1 NT5DC1 SMYD1 PRKCB CAVIN2 C1QA CACNA2D1 PDLIM4 NDUFAF7 SENP1 PNPLA8 PLAU TMEM38A MAP3K4 DSP ATXN10 SCRN3 CHI3L1 MPC2 B2M YIPF5 SERPINA4 KAT5 TTR CYCS BANF1 MATN2 CTPS1 FIBIN MYBPC1 MIX23 RALGPS2 C1QB DRAP1 CACNA2D3 FAS IDO1 TOP3B CARHSP1 FNDC1 MAMDC2 EIF4E3 RBP1 RARRES2 FASTKD1 LILRB4 ANXA2 RPS28 TIMP3 CADM3 CAMKK2 DCN TIMP2 NT5DC2 NEFL CWC15 SAAL1 HSPA4L LEMD3 ADH1B SMAD2 UBAP2L IGK STAU2 ROR2 ADD3 LNPK TNNC2 BLTP1 AHNAK CPS1 ENO1 CD48 GAP43 TOR3A C8B GAR1 IGF2BP1 LCP1 ARL6IP1 MYADM GSTK1 RMND5A HMGN2 GAS7 INPP5K TMA7 APOM ENPP2 ZMYM3 PPL AKR1C1 PRDX2 TOMM34 MYLK YES1 MYOZ2 IGFALS IFIT1 ARHGAP29 PGAM2 IGFBP5 GATAD2A LYZ FSD2 FGG EDF1 TPX2 ACAN APOC1 CAST CSRP3 TGFBR2 UBE2E3 WASL IRAG2 CA3 SSC5D RPL34 CMTM3 LHPP CCDC8 TMEM119 RCN2 PLD3 PROS1 HMGA1 COL1A2 KDM5A CPB2 NDRG1 CTSC RRAD COL4A2 ANKZF1 PPP1R18 SCARA5 NFIA HDHD5 ZNF609 RAB27A HLA-C ARL8B MAP1A EPX SLC25A13 YWHAH YWHAB MME TP53I3 ENO3 SLC41A3 PDGFRA HDGF CFDP1
